Gene lists read by software from the paper's tables and supplementary files (Rummagene). Names were converted to human gene symbols, whatever the organism studied; row order is not kept.

Genes (13): ADCY7, CDK1, EGF, EGFR, FOXO1, GRK2, ITPR2, ITPR3, MAPK1, PAG1, PDPK1, PIK3R1, SPRY2
Column: 12885_2021_Article_8359.nxml--Drug
Caption: pathway genes and the responses to the six drugs were predicted by ML-CDN2 (Table **3**)  Associations between the expression level of EGFR pathway genes and EGFR inhibitor responses predicted by ML-CDN2ErlotinibCDK1FOXO1MAPK1PAG1AfatinibADCY7EGFCetuximabADRBK1SPRY2LapatinibITPR2CP724714PDPK1PelitinibEGFRITPR3PIK3R1

Genes (43): ADCY2, AKT1S1, ARF1, CAB39, CAB39L, CAMK4, CDK1, CDK2, CXCR4, DAPP1, DUSP3, E2F1, EGFR, EIF4E, FASLG, GNA14, GRK2, IL2RG, ITPR2, LCK, MAPK8, MYD88, NGF, NOD1, PAK4, PIK3R3, PIN1, PLA2G12A, PLCG1, PPP1CA, PRKAG1, PRKAR2A, PRKCB, PTEN, RAC1, RIT1, RPS6KA3, SFN, STAT2, TNFRSF1A, TRIB3, TSC2, UBE2D3
Column: 12885_2021_8359_MOESM2_ESM.xlsx-Significant_genes_in_PI3k_pathw-Gene
Caption: We also employed the ML-CDN**2**  Additional file 2: Table S2. Associations between the expression level of PI3K pathway genes and PI3K inhibitor responses predicted by ML-CDN2. This table lists the PI3K pathway genes which show significant association between their expression levels with the predicted IC50 values of the PI3K pathway inhibitors

Paper: PMC8166022
